Gene lists read by software from the paper's tables and supplementary files (Rummagene). Names were converted to human gene symbols, whatever the organism studied; row order is not kept.

Genes (13): CARTPT, CBLN4, CCK, CHGA, CHGB, PENK, SCG2, SCG3, SCG5, SST, TAC3, VGF, VIP
Column: cn2c00222_si_005.xlsx-Neuropeptide_counts-Neuropeptides_identified_by_peptidomics_3_4_criteria; cn2c00222_si_005.xlsx-For_bar_graph-Unnamed_0
Caption: cn2c00222_si_005.xlsx

Genes (14): CARTPT, CBLN4, CCK, CHGA, CHGB, PENK, SCG2, SCG3, SCG5, SST, TAC1, TAC3, VGF, VIP
Column: cn2c00222_si_005.xlsx-All_neuropeptides-Gene_name
Caption: cn2c00222_si_005.xlsx

Genes (8): CARTPT, CCK, CHGA, CHGB, SCG2, SCG3, SST, TAC3
Column: cn2c00222_si_005.xlsx-AD_only-Gene_name
Caption: cn2c00222_si_005.xlsx

Genes (9): CCK, CHGA, CHGB, SCG2, SCG3, SCG5, SST, VGF, VIP
Column: cn2c00222_si_005.xlsx-Control_only-Gene_name
Caption: cn2c00222_si_005.xlsx

Genes (12): CBLN4, CCK, CHGA, CHGB, PENK, SCG2, SCG3, SCG5, SST, TAC1, TAC3, VGF
Column: cn2c00222_si_005.xlsx-Shared-Gene_name; cn2c00222_si_005.xlsx-For_heatmap-Gene_name
Caption: cn2c00222_si_005.xlsx

Genes (242): AASS, ABCC4, ACAD10, ADSL, AGA, AKR7A3, ALDH16A1, ALG11, ALG5, ANKFY1, ANKRD46, APBB1IP, ARFGAP3, ARHGAP17, ARHGEF17, ASCC3, ATG14, ATP11A, ATXN7L3B, BBOX1, BLOC1S1, BLOC1S6, BRINP2, C1QB, C1orf50, CA8, CARD19, CCDC127, CD109, CD163, CDC23, CES1, CHI3L1, CHM, CHRM3, CIAO3, CLCC1, CNPY4, COG3, COL18A1, COL25A1, COL6A2, CPSF7, CRLF3, CSTF2, CTSZ, CYB561, CYBA, CYP27A1, DENND1A, DENND5B, DEPTOR, DHRS4, DMAC1, DNAJB14, DNAJC8, DPH2, EFEMP1, EIF4ENIF1, ELP6, EMILIN1, ERBB4, FADD, FAM114A1, FAM219A, FBXW11, FERMT3, FGD4, FMC1, FOLR2, GATB, GDPD5, GIMAP4, GLMN, GMPR, GPC5, GPT, GPT2, HACD2, HIKESHI, HLA-DPA1, HLA-DPB1, HLA-DRB1, HMGCL, HOOK3, HTR2A, HYPK, IDNK, IKBKB, ISG15, ISLR, ITGA6, ITIH4, JPH4, KCNN2, KCNN3, KCTD2, LGALS9C, LGMN, LONP2, LPCAT2, LPIN1, LRFN3, LSM14B, LSM4, LUC7L3, LYST, MAPK8IP1, MDK, MEA1, MGARP, MICAL1, MIEF2, MOBP, MPZ, MRPL27, MRPL55, MT1E, MTIF3, MTUS2, MZT2B, NAA38, NACAD, NCBP2AS2, NDUFC1, NECAB3, NEK9, NF2, NGB, NIBAN1, NIBAN2, OGN, ORMDL1, OS9, OSGEP, OVCA2, OXSM, P4HA1, PAK4, PALLD, PALM3, PCBD2, PCNA, PDCD10, PDCD4, PDZD11, PDZRN3, PECAM1, PEG10, PEX10, PHAX, PHKA1, PHLPP1, PHYHD1, PHYKPL, PIK3CD, PIP5K1B, PIP5KL1, PIPOX, PLCB3, PLCB4, PLIN4, PPAT, PPP4R4, PRPF40A, PTPN4, PTPRM, PXN, PYCARD, QPCTL, RAB28, RAB34, RABAC1, RABGGTB, RBM25, RETREG1, RGS19, RHBDL3, RSL1D1, S100A10, S100A8, S1PR1, S1PR5, SAA2-SAA4, SAMHD1, SCIN, SELENOM, SENP8, SERPINH1, SF3A1, SFRP1, SLC25A15, SLC25A26, SLC27A2, SLC38A3, SLC6A15, SLC7A2, SMAD1, SMIM13, SMOC1, SNRPA, SNX11, SPECC1L, SPOCK3, SPON1, SSH1, ST7, STARD5, STARD7, SUN2, SURF1, TBC1D10A, TGFBI, THBS1, THTPA, TIMCC, TINAGL1, TM7SF2, TMED5, TMEM126B, TMEM231, TMEM50A, TMUB2, TOMM5, TPMT, TPRKB, TRAF6, TRMT1, TSPO, UAP1, UAP1L1, UBE2G1, UBE4B, UBFD1, UBR2, UBTD2, VASN, VMA21, VWA5A, YTHDF3, ZER1, ZFAND2B
Column: cn2c00222_si_009.xlsx-AD_only-Gene_name; cn2c00222_si_009.xlsx-Proneuropeptides-AD_only_all_proteins
Caption: cn2c00222_si_009.xlsx

Genes (197): ACAP3, ACVR1B, ADGRA1, AMOT, ANP32E, AOC3, APOB, ARL6IP4, ARMCX2, ASIC2, ATE1, ATG4C, BBS9, BICD1, BNIP3L, BOLA3, BTF3L4, C1QL3, CA10, CACHD1, CACNG7, CCDC124, CDH7, CELF1, CFH, CISD3, CNIH3, CNTN5, COG6, CPTP, CTSH, CUL7, CUL9, DBNDD1, DDHD1, DDX42, DENND6B, DHX29, DHX36, DIPK2A, DNASE1L1, DYNC2H1, EFL1, ELAPOR1, ELOVL1, ELP2, ENPP5, FAM185A, FAM221A, FAM234B, FAM8A1, FAXC, FHL2, FLCN, FLRT2, FRMPD4, FZD3, GAREM1, GARNL3, GAS2L1, GEMIN5, GJC2, GOLGA4, GON7, GPR37, GRM8, HDDC3, HEMK2, HMGCLL1, HNRNPUL1, IER3IP1, IPO13, JCAD, KBTBD3, KCNJ4, KCNMB4, KCNT1, KIF9, LAMA2, LDAH, LMNB1, LMTK1, LMTK2, LRFN4, LRP4, LRRC4C, LRRTM3, LURAP1, LZTS1, MAEA, MAGED4, MAP3K10, MDGA2, MET, MGST2, MRPL14, MRPL41, MRS2, MRTFA, MSI2, MTR, MYO9B, NASP, NDUFAF1, NID1, NME7, NOP56, NPRL2, NSMF, NTNG1, NUDT14, NUP155, NUP214, ORMDL3, OSBPL3, PAK6, PARP4, PCDH8, PDE8A, PDZD2, PEX1, PHLPP2, PIK3C2A, PLG, PNPLA7, PODXL, PODXL2, PPIP5K1, PRICKLE1, PTMS, RABL2A, RANBP3, RBM12, RBM39, REEP6, RING1, RNF7, RPRD1A, RWDD1, SART3, SCAP, SEH1L, SELENOI, SHROOM2, SIAE, SLC24A4, SLC2A11, SLC35F3, SLC7A10, SMAD4, SMG1, SNX8, SPRED2, SSH3, SST, STAU2, STRIP2, SUGP2, TAFA2, TAPBP, TERF2IP, TFE3, TGOLN2, THRAP3, TIMM8B, TLE5, TMCC2, TMEM165, TMEM192, TMEM278, TMEM38A, TMEM63B, TMEM94, TNFRSF21, TOP2B, TP53BP1, TP53I11, TPGS1, TRA2B, TRAF2, TRAPPC2, TRIM26, TSC22D3, TSPAN33, TTC9C, UBA2, UBAP1, UNC5C, VARS2, VEZT, WDR45B, YIPF6, YTHDF2, ZDHHC20, ZDHHC4, ZFR, ZNF365
Column: cn2c00222_si_009.xlsx-Control_only-Gene_name; cn2c00222_si_009.xlsx-Proneuropeptides-Control_only_all_proteins
Caption: cn2c00222_si_009.xlsx

Genes (359): ABCE1, ABHD16A, ABR, ACO2, ACSS1, ACTN2, ADD3, ADGRB1, ADGRL1, AGPAT1, AK1, AKR1A1, ALAD, ALDH1L1, ALDH6A1, ANK3, ANKLE2, ANO6, ANP32A, ANXA5, APOO, ARHGDIB, ART3, ASTN1, ATG13, AVL9, BCAP29, BDH2, BLVRB, BNIP1, BRAF, BROX, BSG, BTN2A1, BTN3A3, CA4, CADM1, CAMK1, CAMK1D, CAMK4, CAMKV, CAMSAP2, CAPG, CAPN2, CARHSP1, CBR4, CD44, CD99, CDC42BPA, CDH10, CDH13, CDS2, CHGA, CHMP6, CKAP4, CLPB, CLPTM1, CLSTN3, CMBL, CNDP2, CNTN1, COPS3, COPS5, CORO1B, COX6B1, CPE, CPEB3, CPNE4, CPNE5, CPT2, CSK, CTNNA2, CYLD, DARS2, DCPH1, DHRS7B, DMAC2L, DMXL2, DNAJB4, DNM1, DOC2A, DPYSL3, DYNC1I1, DYNC1LI1, ECI2, EGLN1, EIF3A, EIF3E, EIF3L, EIF3M, EIF4G1, ELAVL4, EMC10, ENO1, ENOPH1, ENPP4, ENTPD2, EPB41, EZR, F3, FABP5, FABP7, FAH, FAM162B, FASTKD2, FDX1, FGF1, FKBP8, FRMD4A, FSCN1, GABRA1, GAP43, GART, GATM, GLYR1, GMPPA, GNA11, GNAI1, GNAZ, GNB5, GNG4, GNG7, GPM6B, GPNMB, GPR158, GRAMD4, GRPEL1, GSTM2, GSTM3, GUCY1A1, H2AZ1, HCN2, HINT1, HIP1R, HMOX2, HNRNPA1, HNRNPA2B1, HNRNPA3, HOGA1, HPCAL1, HRAS, HSD17B8, HTRA1, ICAM1, IGFBP7, IGLON5, INPP5K, INPPL1, IPO5, IPO7, IST1, ITPKB, KALRN, KCNB1, KCTD21, KCTD8, KIF21A, KIF3B, KIF5A, KPNA4, LAMP1, LIMK1, LRRC75A, LRRC8A, LSM12, LYRM4, LZTS3, MACROD1, MAOB, MAP4, MAP4K3, MAPK1, MAPK3, MAPRE1, MAST3, MESD, MFN2, MLF2, MPI, MPST, MSN, MSRA, MT-ND3, MTM1, NAE1, NANS, NAP1L1, NARS2, NDUFA5, NDUFA7, NDUFA8, NDUFAF6, NDUFB10, NDUFB11, NDUFB3, NDUFB4, NDUFB9, NDUFS1, NDUFS2, NDUFS3, NDUFS5, NDUFS6, NDUFS8, NDUFV1, NECTIN1, NEDD4L, NEFL, NEO1, NF1, NGEF, NPTN, NPTX2, NRAS, NRN1, NUDC, NUDT16, NUDT21, NUDT3, NWD2, OCRL, OGFR, OLA1, OPTN, OSBPL2, PAFAH1B2, PAFAH1B3, PARS2, PCSK1, PDHX, PDLIM5, PEA15, PFN1, PGAM1, PGLS, PGM2, PHAF1, PHGDH, PITPNM3, PLCD1, PLCL2, PLXNA4, PMM1, PMPCA, PNPO, POMGNT2, PPCS, PPP1R9B, PPP6C, PPP6R1, PPT1, PRAF2, PRDX5, PRDX6, PREP, PRKCD, PRMT8, PRPS1, PRXL2B, PSAT1, PSMD1, PSMD10, PSMD7, PTGDS, PTP4A2, PTPA, PTPRN2, RAB15, RAB33A, RAB9A, RABGGTA, RAD23A, RASAL2, RASGRF1, RB1CC1, REEP1, REPS1, REPS2, RGS7, RHOB, RIMOC1, RMND5A, RP2, RPH3A, RPS27A, RTN4R, S100A11, S100A6, SCLY, SCN2A, SCRN1, SCRN2, SDCBP, SERPING1, SH3BGRL2, SH3BP5L, SHTN1, SKIC2, SKIC8, SLC1A1, SLC27A4, SLC2A3, SLC30A3, SLC41A3, SLC4A4, SLC60A1, SLC6A17, SLC8A2, SMIM43, SMPD3, SMS, SNF8, SNRPD1, SNRPD2, SORBS2, SQSTM1, SRI, SRSF7, STIM1, STK39, STS, STXBP3, STXBP5L, SULT4A1, SVIP, SYT12, TBC1D10B, TENM4, THY1, TIMM13, TKT, TMX3, TOMM34, TRAP1, TRIM3, TRMT112, TRPV2, TSPAN7, TSTD1, TTC5, TTYH1, TUBA8, TUSC2, TXN, TXNDC5, TYMP, UBAP2L, UBE2M, UBE2O, UBR3, UCHL3, UFC1, USP14, VGF, WASF2, WNK1, XRCC5, YWHAQ, YWHAZ, ZYG11B
Column: cn2c00222_si_009.xlsx-Significant_shared_proteins-Gene_name
Caption: cn2c00222_si_009.xlsx

Genes (570): ABHD14A-ACY1, ACE, ACE2, ACR, ACY1, ADAM10, ADAM11, ADAM12, ADAM15, ADAM17, ADAM18, ADAM19, ADAM2, ADAM20, ADAM21, ADAM22, ADAM23, ADAM28, ADAM29, ADAM30, ADAM32, ADAM33, ADAM7, ADAM8, ADAM9, ADAMDEC1, ADAMTS1, ADAMTS10, ADAMTS12, ADAMTS13, ADAMTS14, ADAMTS15, ADAMTS16, ADAMTS17, ADAMTS18, ADAMTS19, ADAMTS2, ADAMTS20, ADAMTS3, ADAMTS4, ADAMTS5, ADAMTS6, ADAMTS7, ADAMTS8, ADAMTS9, ADGB, ADGRA3, ADGRB1, ADGRB2, ADGRB3, ADGRD1, ADGRD2, ADGRE1, ADGRE2, ADGRE3, ADGRF1, ADGRF3, ADGRF4, ADGRF5, ADGRG1, ADGRG2, ADGRG3, ADGRG4, ADGRG5, ADGRG6, ADGRG7, ADGRL1, ADGRL2, ADGRL3, ADGRL4, AEBP1, AFG3L2, AGA, AGBL1, AGBL2, AGBL3, AGBL4, AGTPBP1, ALG13, AMDHD1, AMZ1, AMZ2, ANPEP, AOPEP, ARHGAP21, ARHGAP23, ASAH1, ASNS, ASPRV1, ASRGL1, ASTL, ATG4A, ATG4B, ATG4C, ATG4D, ATP23, ATXN3, ATXN3L, AZU1, BACE1, BACE2, BAP1, BLMH, BMP1, BRCC3, C1R, C1RL, C1S, C2, CAD, CAPN1, CAPN10, CAPN11, CAPN12, CAPN13, CAPN14, CAPN15, CAPN2, CAPN3, CAPN5, CAPN6, CAPN7, CAPN8, CAPN9, CASP1, CASP10, CASP12, CASP14, CASP2, CASP3, CASP4, CASP5, CASP6, CASP7, CASP8, CASP9, CELA1, CELA2A, CELA2B, CELA3A, CELA3B, CELSR1, CELSR2, CFB, CFD, CFH, CFI, CFLAR, CLCA1, CMA1, CNDP1, CNDP2, COPS5, COPS6, CORIN, CPA1, CPA2, CPA3, CPA4, CPA5, CPA6, CPB1, CPB2, CPD, CPE, CPM, CPN1, CPO, CPS1, CPXM1, CPXM2, CPZ, CRMP1, CTPS1, CTRB1, CTRB2, CTRC, CTRL, CTSA, CTSB, CTSC, CTSD, CTSE, CTSF, CTSG, CTSH, CTSK, CTSL, CTSO, CTSS, CTSV, CTSW, CTSZ, CYLD, DAG1, DDI1, DDI2, DESI2, DHH, DNPEP, DPEP1, DPEP2, DPEP3, DPP3, DPYS, DPYSL2, DPYSL3, DPYSL4, DPYSL5, ECE1, ECE2, ECEL1, EIF3F, EIF3H, ELANE, ENPEP, EPB42, ERAP1, ERAP2, ERMP1, ESPL1, F10, F11, F12, F13A1, F2, F7, F9, FOLH1, GATD1, GATD3, GDA, GFPT1, GFPT2, GGH, GGT1, GGT5, GGT6, GGT7, GGTLC2, GMPS, GZMA, GZMB, GZMH, GZMK, GZMM, HABP2, HGF, HGFAC, HM13, HP, HPN, HPR, HTRA1, HTRA2, HTRA3, HTRA4, IDE, IHH, JOSD1, JOSD2, KEL, KLK1, KLK10, KLK11, KLK12, KLK13, KLK14, KLK15, KLK2, KLK3, KLK4, KLK5, KLK6, KLK7, KLK8, KLK9, KLKB1, KY, LAP3, LGMN, LMLN, LNPEP, LOC102724197, LPA, LTA4H, MALT1, MASP1, MASP2, MBTPS2, MEP1A, MEP1B, METAP1, METAP2, MINDY1, MINDY2, MIPEP, MME, MMEL1, MMP1, MMP10, MMP11, MMP12, MMP13, MMP14, MMP15, MMP16, MMP17, MMP19, MMP2, MMP20, MMP21, MMP23B, MMP24, MMP25, MMP26, MMP27, MMP28, MMP3, MMP7, MMP8, MMP9, MPND, MST1, MUC1, MUC3B, MYSM1, NAAA, NAALAD2, NAALADL1, NAALADL2, NAPSA, NCLN, NLN, NPEPL1, NPEPPS, NRDC, NRIP2, NRIP3, OMA1, OTUB1, OTUB2, OTUD1, OTUD3, OTUD4, OTUD5, OTUD6B, OTUD7A, OTUD7B, OTULIN, OTULINL, OVCH1, OVCH2, PA2G4, PAMR1, PAN2, PAPPA, PAPPA2, PARK7, PCSK1, PCSK2, PEPD, PFAS, PGA4, PGA5, PGC, PGPEP1, PGPEP1L, PHEX, PIDD1, PIGK, PITRM1, PKD1, PKD1L2, PKD1L3, PLAT, PLAU, PLBD2, PLG, PM20D1, PM20D2, PMPCA, PMPCB, PPAT, PROC, PROZ, PRSS1, PRSS12, PRSS2, PRSS21, PRSS22, PRSS23, PRSS27, PRSS3, PRSS33, PRSS35, PRSS36, PRSS41, PRSS53, PRSS55, PRSS56, PRSS57, PRSS8, PRTN3, PSEN1, PSEN2, PSMA1, PSMA2, PSMA3, PSMA4, PSMA5, PSMA6, PSMA7, PSMA8, PSMB1, PSMB10, PSMB11, PSMB2, PSMB3, PSMB4, PSMB5, PSMB6, PSMB7, PSMB8, PSMB9, PSMD14, PSMD7, QPCT, QPCTL, RCE1, REN, RNPEP, RNPEPL1, SCRN1, SCRN2, SCRN3, SENP1, SENP2, SENP3, SENP5, SENP6, SENP7, SENP8, SHH, SPG7, SPPL2A, SPPL2B, SPPL2C, SPPL3, SPRTN, ST14, STAMBP, STAMBPL1, STC2, SUPT16H, TAF2, TASP1, TCAF1, TCAF2, TFR2, TFRC, TGM1, TGM2, TGM3, TGM4, TGM5, TGM6, TGM7, THOP1, TINAG, TINAGL1, TLL1, TLL2, TMPRSS11A, TMPRSS11B, TMPRSS11D, TMPRSS11E, TMPRSS11F, TMPRSS12, TMPRSS13, TMPRSS15, TMPRSS2, TMPRSS3, TMPRSS4, TMPRSS5, TMPRSS6, TMPRSS7, TMPRSS9, TNFAIP3, TPSAB1, TPSD1, TPSG1, TRABD2A, TRABD2B, TRHDE, TYSND1, UCHL1, UCHL3, UCHL5, UFSP1, UFSP2, UQCRC1, UQCRC2, USP1, USP10, USP11, USP12, USP13, USP14, USP15, USP16, USP17L12, USP17L15, USP17L17, USP17L18, USP17L2, USP17L7, USP18, USP19, USP2, USP20, USP21, USP22, USP24, USP25, USP26, USP27X, USP28, USP29, USP3, USP30, USP31, USP32, USP33, USP34, USP35, USP36, USP37, USP38, USP39, USP4, USP40, USP42, USP43, USP44, USP45, USP46, USP47, USP48, USP49, USP5, USP50, USP51, USP53, USP54, USP6, USP7, USP8, USP9X, USP9Y, USPL1, VCPIP1, XPNPEP1, XPNPEP2, XPNPEP3, YME1L1, YOD1, ZMPSTE24, ZRANB1, ZUP1
Column: cn2c00222_si_009.xlsx-Proteases-MEROPS_gene_list_neuropeptidases
Caption: cn2c00222_si_009.xlsx

Genes (7): AGA, CTSZ, LGMN, PPAT, QPCTL, SENP8, TINAGL1
Column: cn2c00222_si_009.xlsx-Proteases-AD_only_proteases
Caption: cn2c00222_si_009.xlsx

Genes (150): ACE, ACY1, ADAM10, ADAM11, ADAM22, ADAM23, ADAM9, ADGRB1, ADGRB2, ADGRG1, ADGRL2, AFG3L2, AGTPBP1, ARHGAP21, ARHGAP23, ASAH1, ASNS, ASRGL1, ATG4B, ATXN3, BLMH, BRCC3, CAD, CAPN1, CAPN2, CAPN5, CELSR2, CNDP1, CNDP2, COPS5, COPS6, CPD, CPE, CPM, CPS1, CRMP1, CTPS1, CTSB, CYLD, DAG1, DDI2, DNPEP, DPP3, DPYSL2, DPYSL3, DPYSL4, DPYSL5, ECE1, EIF3F, EIF3H, EPB42, ERAP1, ERMP1, F13A1, F2, FOLH1, GDA, GFPT1, GGH, GGT5, GGT7, GMPS, HM13, HP, HTRA1, HTRA2, IDE, KLK6, LAP3, LNPEP, LTA4H, METAP1, MINDY1, MIPEP, NCLN, NLN, NPEPPS, OTUB1, OTUD7A, OTUD7B, PA2G4, PARK7, PCSK1, PCSK2, PEPD, PFAS, PIGK, PITRM1, PLBD2, PMPCA, PMPCB, PSMA1, PSMA2, PSMA3, PSMA4, PSMA5, PSMA6, PSMA7, PSMB1, PSMB2, PSMB3, PSMB4, PSMB5, PSMB7, PSMD14, PSMD7, QPCT, RNPEP, SCRN1, SCRN2, SPG7, STAMBP, STAMBPL1, TCAF1, TFRC, TGM2, THOP1, TRHDE, UCHL1, UCHL3, UCHL5, UFSP2, UQCRC1, UQCRC2, USP10, USP11, USP12, USP13, USP14, USP15, USP19, USP22, USP24, USP25, USP30, USP31, USP32, USP4, USP46, USP47, USP5, USP7, USP8, USP9X, USP9Y, VCPIP1, XPNPEP1, YME1L1, YOD1, ZMPSTE24
Column: cn2c00222_si_009.xlsx-Proteases-Shared_ID
Caption: cn2c00222_si_009.xlsx

Genes (12): CAPN2, CNDP2, COPS5, CPE, DPYSL3, HTRA1, PMPCA, PSMD7, SCRN1, SCRN2, UCHL3, USP14
Column: cn2c00222_si_009.xlsx-Proteases-Significantly_upregulated
Caption: cn2c00222_si_009.xlsx

Genes (70): ADCYAP1, ADIPOQ, ADM, AGRP, CALCA, CBLN1, CBLN2, CBLN3, CBLN4, CCK, CHGA, CRH, DBI, EDN1, EDN2, EDN3, GALP, GCG, GHRL, GIP, GNRH1, GNRH2, GRP, IAPP, IGF1, IGF2, INS, KISS1, KNG1, LEP, MLN, NAMPT, NMB, NMS, NMU, NPB, NPFF, NPPB, NPPC, NPW, NPY, NUCB2, NXPH1, NXPH2, NXPH3, NXPH4, PDYN, PENK, PMCH, POMC, PRL, PRLH, PYY, QRFP, RETN, RETNLB, RLN1, RLN2, SCG3, SCT, SST, TAC3, TRH, UBL5, UCN, UCN2, UCN3, UTS2B, VGF, VIP
Column: cn2c00222_si_009.xlsx-Proneuropeptides-Gene_name_from_Neuropedia
Caption: cn2c00222_si_009.xlsx

Paper: PMC9264367
